Paper: PMC10264400
Source: Rummagene, which extracts columns of genes from supplementary tables. Genes are given as human symbols even where the study used another organism, and not in the table's order.

Column: 41698_2023_407_MOESM1_ESM.pdf-5-Supplementary_Table_2_Upstream_mediators_of_CDK1
Caption: cancerous tissues compared to normal tissues, indicating a widespread increase in their expression. (Fig. **1**)  Supplementary Figure and Tables
Genes (7): CDK7, CDK2, CDC25B, CDC25C, NOL11, PTPRF, CDC25A

Column: 41698_2023_407_MOESM1_ESM.pdf-6-BECN1
Caption: cancerous tissues compared to normal tissues, indicating a widespread increase in their expression. (Fig. **1**)  Supplementary Figure and Tables
Genes (7): MASTL, KCTD12, PFKFB3, MCM10, NPM1, AURKA, KPNB1

Column: 41698_2023_407_MOESM1_ESM.pdf-7-E2F1-3
Caption: cancerous tissues compared to normal tissues, indicating a widespread increase in their expression. (Fig. **1**)  Supplementary Figure and Tables
Genes (8): CENPE, RPS9, CD276, NSUN2, LIN54, MORF4L1, SP1, CHPF

Column: 41698_2023_407_MOESM1_ESM.pdf-9-DAP5
Caption: cancerous tissues compared to normal tissues, indicating a widespread increase in their expression. (Fig. **1**)  Supplementary Figure and Tables
Genes (8): TPX2, HDAC3, ZIC5, RPS15A, KPNA2, DNMT3A, RBM7, MYC

Column: 41698_2023_407_MOESM1_ESM.pdf-11-UBAP2L
Caption: cancerous tissues compared to normal tissues, indicating a widespread increase in their expression. (Fig. **1**)  Supplementary Figure and Tables
Genes (8): RTKN, LOX, PTTG1, PLK1, NUSAP1, IFITM3, KLF8, WEE1

Column: 41698_2023_407_MOESM1_ESM.pdf-12-MYT1
Caption: cancerous tissues compared to normal tissues, indicating a widespread increase in their expression. (Fig. **1**)  Supplementary Figure and Tables
Genes (8): DYRK1A, CDH1, CDKN3, IFI27, USP7, BUB1B, CSNK2B, PTEN

Column: 41698_2023_407_MOESM1_ESM.pdf-16-PRKCD
Caption: cancerous tissues compared to normal tissues, indicating a widespread increase in their expression. (Fig. **1**)  Supplementary Figure and Tables
Genes (11): BDNF, ESR2, PPP4C, DUX4, SET, TCEAL1, DEDD, HDAC4, KIF22, CDC14B, CHEK1

Column: 41698_2023_407_MOESM1_ESM.pdf-18-TSPX
Caption: cancerous tissues compared to normal tissues, indicating a widespread increase in their expression. (Fig. **1**)  Supplementary Figure and Tables
Genes (7): SUMO1, TNFSF12, CCNB1IP1, CDC6, BTRC, FGF1, EIF2AK2

Column: 41698_2023_407_MOESM1_ESM.pdf-20-Supplementary_Table_3_Downstream_substrates_of_CDK1
Caption: cancerous tissues compared to normal tissues, indicating a widespread increase in their expression. (Fig. **1**)  Supplementary Figure and Tables
Genes (5): AJUBA, YAP1, BRAF, HIF1A, AR

Column: 41698_2023_407_MOESM1_ESM.pdf-23-BCL9
Caption: cancerous tissues compared to normal tissues, indicating a widespread increase in their expression. (Fig. **1**)  Supplementary Figure and Tables
Genes (8): SRC, RUNX1, NET1, ISL1, RUNX2, PBK, ATF7, FOXM1

Column: 41698_2023_407_MOESM1_ESM.pdf-26-RXRA
Caption: cancerous tissues compared to normal tissues, indicating a widespread increase in their expression. (Fig. **1**)  Supplementary Figure and Tables
Genes (8): EIF4G1, POU5F1, FBXO28, CEBPA, BCL2, TFCP2L1, CPD, BCL2L1

Column: 41698_2023_407_MOESM1_ESM.pdf-28-CEP55
Caption: cancerous tissues compared to normal tissues, indicating a widespread increase in their expression. (Fig. **1**)  Supplementary Figure and Tables
Genes (5): ARHGAP24, SIRT3, MDM2, NCOA3, EZH2

Column: 41698_2023_407_MOESM1_ESM.pdf-31-FOXO1
Caption: cancerous tissues compared to normal tissues, indicating a widespread increase in their expression. (Fig. **1**)  Supplementary Figure and Tables
Genes (8): DLG1, CASP9, UIMC1, CASP8, VGLL4, EPHA2, FBXO5, ING1

Column: 41698_2023_407_MOESM1_ESM.pdf-32-EML2
Caption: cancerous tissues compared to normal tissues, indicating a widespread increase in their expression. (Fig. **1**)  Supplementary Figure and Tables
Genes (5): KMT2E, VCPIP1, BORA, KIF4A, MASTL

Column: 41698_2023_407_MOESM1_ESM.pdf-33-CDC5
Caption: cancerous tissues compared to normal tissues, indicating a widespread increase in their expression. (Fig. **1**)  Supplementary Figure and Tables
Genes (8): CHEK2, SKA3, NEK9, CENPA, STAT3, MCL1, LBR, NCAPD3

Column: 41698_2023_407_MOESM1_ESM.pdf-34-LMN1
Caption: cancerous tissues compared to normal tissues, indicating a widespread increase in their expression. (Fig. **1**)  Supplementary Figure and Tables
Genes (7): KIF11, NUMA1, CLASP2, EML3, XPO1, DIAPH1, TIAM1

Column: 41698_2023_407_MOESM1_ESM.pdf-35-NDEL1
Caption: cancerous tissues compared to normal tissues, indicating a widespread increase in their expression. (Fig. **1**)  Supplementary Figure and Tables
Genes (7): TPPP, CREB1, TUBB, RPL12, SP1, CKAP2, NEDD1

Column: 41698_2023_407_MOESM1_ESM.pdf-36-CUX1
Caption: cancerous tissues compared to normal tissues, indicating a widespread increase in their expression. (Fig. **1**)  Supplementary Figure and Tables
Genes (6): TOP1, XIAP, UBE2I, ARHGAP19, NCAPG, NHERF1

Column: 41698_2023_407_MOESM1_ESM.pdf-38-ARHGEF12
Caption: cancerous tissues compared to normal tissues, indicating a widespread increase in their expression. (Fig. **1**)  Supplementary Figure and Tables
Genes (7): CHEK1, CENPA, RPS6KB1, CDCA5, MCM3, GOLGA2, CC2D1A

Column: 41698_2023_407_MOESM1_ESM.pdf-39-NIPA
Caption: cancerous tissues compared to normal tissues, indicating a widespread increase in their expression. (Fig. **1**)  Supplementary Figure and Tables
Genes (8): SEPTIN9, RAD9A, CDC7, WRN, SLBP, TERF1, FAR1, BRCA1

Column: 41698_2023_407_MOESM1_ESM.pdf-40-ELAVL1
Caption: cancerous tissues compared to normal tissues, indicating a widespread increase in their expression. (Fig. **1**)  Supplementary Figure and Tables
Genes (8): UBE2A, SIRT1, PIK3C3, CDC25A, VIM, PRKAR2A, CLIP1, EZH2
